Paper: PMC8334868
Source: Rummagene, which extracts columns of genes from supplementary tables. Genes are given as human symbols even where the study used another organism, and not in the table's order.

Column: fcell-09-702579.nxml--Gene
Caption: primers. RT-qPCR was performed on the input control and m6A-IP-enriched samples using gene-specific primers (**Table 1**)  The gene-specific qPCR primers used were as followsMEF2AKLF15BCL2L2CD36SLC25A33
Genes (5): BCL2L2, CD36, KLF15, MEF2A, SLC25A33
